Paper: PMC11329793
Gene lists read by software from the paper's tables and supplementary files (Rummagene). Names were converted to human gene symbols, whatever the organism studied; row order is not kept.

Column: 41598_2024_65968_MOESM1_ESM.docx-1-Genes
Genes (69): ABL2, AREG, ARHGEF10, BAX, BID, BIRC3, BMF, BTRC, CAMSAP3, CCNA1, CCNE2, CCNH, CDC25C, CDK1, CDK18, CDK3, CDK6, CDKN2B, CETN3, CIDEB, CSNK2A2, DONSON, DYRK3, E2F1, ERCC1, EREG, FAIM, FBXL17, FYRD1, GADD45B, GADD45G, GDNF, GLI1, GMNC, GPR132, HBEGF, HEXIM2, HSPA1A, HTRA1, HYPK, IFI27L2, KANK2, MAP10, MCMDC2, MLLT11, MYB, NUPR1, PARD6A, PLK3, PRKAR2B, PSME1, PTCH1, RAD51C, ROCK1, ROCK2, RTKN, SNX33, SPHK1, STK36, SUFU, TEX14, TGFA, TNFRSF21, TUBA3D, TUBB2B, TUBB3, TUBB4A, USE1, WT1

Column: 41598_2024_65968_MOESM1_ESM.docx-1-Genes_1
Genes (72): AIFM3, APOE, AVEN, AXL, BAG3, BCL10, BCL2A1, BCL2L1, BEX2, BIRC3, BMP4, BTC, CAPN3, CASP10, CASP4, CASP6, CD74, CDK14, CDKN2C, CEP295, CYFIP2, DAPK1, DAPK2, DDIT4L, DEDD2, DFFB, DNASE2B, DUSP6, EBF3, EYA1, EYA2, FAM162A, FANK1, FAS, FBXO11, GADD45A, GOLGA8R, HAX1, HIPK2, HSPD1, JMY, KIAA1614, LATS2, LGALS3, MCL1, MIEN1, NCK2, NDE1, NLRP1, NTF4, PARD6G, PHLDA1, PINK1, PLEKHO2, PRUNE2, PSEN2, RELT, RP1, SASS6, SH3RF2, SPIRE2, SRC, STK17A, SYCP3, TMBIM1, TMEM109, TMEM117, TNF, TNFRSF10A, TNFRSF10C, WAPL, XKR9

Column: 41598_2024_65968_MOESM1_ESM.docx-1-Genes_2
Genes (71): AFAP1L2, ANXA1, ANXA11, BACH1, BAK1, BCL2L11, BDNF, BORA, CAPG, CCNB3, CCND2, CCNJ, CCNJL, CCSAP, CD40, CDC14A, CDK17, CDKN1B, CHORDC1, CLASP1, CLTC, DDIT4, DEUP1, DOT1L, EGFR, EME1, EPGN, FAM9C, GSK3A, HSPA1B, IRAK2, IRAK3, JUNB, JUND, KIFC2, LIN9, LLGL2, MAJIN, MAST1, MZT1, NABP1, NAIP, NSL1, NUPR2, NUSAP1, PHLDA3, PLK2, PPM1F, PPP2CB, PRDM7, PSME2, RAB11FIP4, RB1, REC8, RETREG1, RMI1, RTKN2, RTTN, SNX9, STK33, TEX15, TIMELESS, TNFRSF10B, TRADD, TUBA1A, TUBA3E, TUBB2A, TUBB6, TUBD1, XKR5, ZNF711

Column: 41598_2024_65968_MOESM1_ESM.docx-2-Target
Genes (43): ANXA1, APOE, ARHGEF10, BAK1, BCL2A1, BCL2L1, BID, CAPG, CASP6, CCNB3, CD74, CDK1, CDK18, CDKN2B, CIDEB, CLASP1, CSNK2A2, DEDD2, DFFB, DYRK3, EBF3, EREG, EYA2, GADD45A, GMNC, GSK3A, IRAK2, IRAK3, JMY, JUNB, KIAA1614, NDE1, PARD6G, PLK3, PPP2CB, PRUNE2, ROCK1, ROCK2, RTKN, RTTN, SNX33, TNFRSF10A, TNFRSF21
